Paper: PMC7066179
Source: Rummagene, which extracts columns of genes from supplementary tables. Genes are given as human symbols even where the study used another organism, and not in the table's order.

Column: 41467_2020_14999_MOESM5_ESM.xlsx-List_of_Protein_IDs-Expt1; 41467_2020_14999_MOESM5_ESM.xlsx-Expt_1-Gene_Symbol
Caption: To investigate this possibility, we constructed the BR interactome in HEK29**3**  Supplementary Data 3
Genes (13): ACAT1, COXFA4, EPB41L3, GHITM, GRSF1, HSD17B10, MTHFD1L, MTHFD2, NUP210, SLK, TUFM, UQCC6, UQCRC1

Column: 41467_2020_14999_MOESM5_ESM.xlsx-List_of_Protein_IDs-Expt2
Caption: To investigate this possibility, we constructed the BR interactome in HEK29**3**  Supplementary Data 3
Genes (1004): AASS, ABCB10, ABCB7, ABCD3, ABCE1, ABCF2, ABLIM1, ACAD11, ACAD9, ACADM, ACAT1, ACOT8, ACSL3, ACTB, ACTL6A, ACTN4, ADAR, ADD1, ADRM1, AFG3L2, AGK, AGPAT5, AGPS, AGTPBP1, AHSG, AIFM1, AIMP1, AIMP2, AKAP1, AKAP8L, ALDH18A1, ALDH1L2, ALDH5A1, ALG1, AMOT, AP2M1, AP3D1, APBA1, APP, ARL6IP4, ARL8A, ARMCX3, ARPC1A, ARVCF, ASPH, ATAD1, ATAD3A, ATAD3B, ATP1A1, ATP1B3, ATP2A2, ATP5F1A, ATP5F1B, ATP5F1C, ATP5F1D, ATP5F1E, ATP5MC2, ATP5MF, ATP5MG, ATP5PB, ATP5PD, ATP5PF, ATP5PO, ATXN2L, AUP1, B3GAT3, BAG2, BAIAP2L1, BANF1, BDH1, BNIP3, BOLA2, BOLA2B, BRI3BP, BTF3, C19orf25, C1QBP, C1orf35, CACYBP, CALM2, CALR, CALU, CAMK2G, CAMKV, CAND1, CANX, CAPRIN1, CAPZA1, CAPZB, CBX3, CCDC47, CCT2, CCT4, CCT5, CCT8, CD59, CD99, CDC42, CDC42BPA, CDC42EP1, CDC5L, CDK5RAP2, CDK5RAP3, CDKAL1, CDS2, CEP120, CEP131, CEP135, CEP152, CEP164, CEP250, CEP43, CGN, CHCHD3, CHCHD4, CHCHD6, CHD1L, CHMP1A, CHMP2A, CHMP2B, CHMP4B, CHSY1, CIRBP, CISD1, CISD3, CKAP4, CKAP5, CKMT1A, CKMT1B, CLPB, CLTC, CNBP, CNOT3, CNP, COA3, COA7, COLGALT1, COMTD1, COPA, COQ5, CORO1B, CORO1C, CORO7, COX11, COX15, COX4I1, COX7C, COXFA4, CPNE3, CPT1A, CROCC, CS, CSDE1, CSNK1A1, CSNK1E, CSNK1G1, CSNK2B, CSTA, CTNNA2, CTNNB1, CTNND1, CUL1, CYC1, CYFIP1, DAD1, DAP3, DARS1, DARS2, DBN1, DBT, DCTN1, DDOST, DDX1, DDX10, DDX17, DDX18, DDX21, DDX24, DDX28, DDX3X, DDX41, DDX47, DDX5, DDX51, DDX52, DDX55, DDX56, DEK, DHCR7, DHRS3, DHRS7B, DHX30, DHX36, DHX57, DHX9, DLAT, DLG5, DMAC2, DNAJA1, DNAJA3, DNAJB11, DNAJB12, DNAJC1, DNAJC11, DNAJC16, DNAJC19, DNAJC28, DNAJC30, DOCK7, DPM1, DSC2, DSG2, DSP, DSTN, DYNC1I2, DYNLL1, EARS2, EEF1A1, EEF1B2, EEF1E1, EEF1G, EEF2, EFTUD2, EI24, EIF2S2, EIF2S3, EIF3A, EIF3D, EIF3H, EIF4G1, ELAVL1, ELOVL1, EMC1, EMC6, EMC8, EMD, EPB41, EPB41L1, EPB41L2, EPB41L3, EPRS1, ERAL1, ERCC3, ERGIC3, ERLIN2, EWSR1, EXD2, EXOC3, EXOC4, EXOG, EXT1, EZR, FAF2, FAM120A, FARP1, FARP2, FARS2, FARSA, FASTKD2, FASTKD4, FECH, FKBP8, FLG2, FLII, FLNB, FMC1, FMR1, FOXRED1, FTSJ1, FUS, G3BP1, GADD45GIP1, GAR1, GHITM, GK, GLG1, GLIPR2, GLUD1, GNAS, GNB1, GNB2, GNB4, GNG12, GNG5, GNG7, GOLGA2, GOLGB1, GOLIM4, GOLM1, GPAM, GPC4, GPD2, GPX4, GPX8, GRSF1, GTF2I, GTF3C1, GTF3C3, H1-2, H1-4, H3C1, H3C10, H3C11, H3C12, H3C2, H3C3, H3C4, H3C6, H3C7, H3C8, HACD2, HACD3, HADHA, HADHB, HARS2, HAX1, HCCS, HDHD5, HDLBP, HEATR1, HELLS, HIGD1A, HLA-A, HMCN1, HMMR, HMOX2, HNRNPA0, HNRNPA1, HNRNPA2B1, HNRNPA3, HNRNPAB, HNRNPC, HNRNPD, HNRNPF, HNRNPH1, HNRNPH2, HNRNPH3, HNRNPM, HNRNPU, HNRNPUL1, HOMER1, HS2ST1, HS6ST2, HSBP1, HSD17B10, HSD17B11, HSD17B12, HSD17B8, HSDL2, HSP90AA1, HSP90AB1, HSP90B1, HSPA14, HSPA1A, HSPA5, HSPA8, HSPA9, HSPD1, IARS1, IARS2, IBA57, IGF2BP1, IGF2BP2, IGF2BP3, IGF2R, IK, IKBIP, ILF3, IMMT, INA, INPP5K, INTS3, IPO5, IQCB1, IRS4, ITPR2, ITPR3, ITPRID2, JPH1, JUP, KARS1, KDELR1, KIDINS220, KIF23, KPNB1, KPRP, KRT1, KRT10, KRT14, KRT17, KRT18, KRT2, KRT5, KRT6A, KRT78, KRT8, KRT9, KTN1, LAMB1, LANCL1, LARP1, LARP4, LDHA, LETM1, LIG3, LIN28B, LMAN1, LMNB1, LMNB2, LONP1, LPCAT1, LRCH3, LRPPRC, LRRC59, LRRFIP2, LSM4, LZTS2, MAD2L1, MAGED1, MAIP1, MAN1B1, MAP2K7, MAP4K4, MARCKS, MARCKSL1, MATR3, MAZ, MCCC2, MCM7, MCU, MDH2, METTL13, METTL17, MGARP, MGME1, MGST3, MICOS13, MICU1, MICU3, MIEF1, MKRN2, MOGS, MOV10, MPC1, MPP2, MPRIP, MRM2, MRM3, MRPL10, MRPL11, MRPL12, MRPL13, MRPL14, MRPL15, MRPL17, MRPL19, MRPL2, MRPL22, MRPL23, MRPL24, MRPL27, MRPL28, MRPL3, MRPL30, MRPL37, MRPL39, MRPL40, MRPL41, MRPL43, MRPL44, MRPL46, MRPL47, MRPL48, MRPL49, MRPL50, MRPL53, MRPL54, MRPL58, MRPL9, MRPS10, MRPS11, MRPS12, MRPS14, MRPS15, MRPS16, MRPS18A, MRPS18B, MRPS2, MRPS22, MRPS23, MRPS25, MRPS26, MRPS27, MRPS28, MRPS30, MRPS31, MRPS33, MRPS34, MRPS35, MRPS5, MRPS6, MRPS7, MRPS9, MRS2, MRTO4, MSH6, MSN, MTCH1, MTCH2, MTDH, MTERF3, MTERF4, MTFP1, MTG1, MTHFD1, MTHFD1L, MTIF2, MTX1, MTX2, MTX3, MYBBP1A, MYEF2, MYH10, MYH14, MYH9, MYL12B, MYL6, MYL6B, MYO15A, MYO19, MYO1B, MYO1C, MYO1D, MYO6, NAT10, NCKAP1, NCLN, NCOA5, NDUFA10, NDUFA12, NDUFA2, NDUFA3, NDUFA5, NDUFA7, NDUFA8, NDUFA9, NDUFAB1, NDUFAF4, NDUFB10, NDUFB11, NDUFB3, NDUFB6, NDUFB7, NDUFS1, NDUFS2, NDUFS3, NDUFS4, NDUFS7, NDUFS8, NDUFV1, NF2, NFXL1, NHP2, NIPSNAP1, NIPSNAP2, NKD2, NLRX1, NMT1, NOA1, NOC2L, NOC4L, NOL6, NOLC1, NOMO2, NONO, NOP56, NPM1, NR2F2, NSF, NSUN2, NT5C3A, NT5DC2, NUBPL, NUCLEOLIN, NUFIP2, NUMA1, NUP155, NUP93, ODF2, OGDH, OPA3, ORMDL2, OSBPL8, OXA1L, P4HB, PABPC1, PABPC4, PACSIN3, PARL, PARP1, PBXIP1, PCBP1, PCBP2, PCM1, PCNT, PDCD11, PDCD6IP, PDHA1, PDHX, PDIA3, PECR, PEF1, PEX1, PEX14, PEX3, PFN2, PGAM5, PGRMC1, PHB1, PHB2, PHF6, PHGDH, PIGT, PISD, PKM, PKP2, PLEC, PLEKHA7, PLK1, PLOD3, PLS3, PNKD, PNN, POLDIP2, POLR2H, POLRMT, PPARD, PPP1CC, PPP1R12A, PPP2R1A, PRC1, PRIM1, PRKAR1A, PRKAR2A, PRKDC, PRMT5, PRORP, PRPF19, PRPF40A, PRPF6, PRPF8, PRRC2C, PSMC1, PSMC2, PSMD1, PSMD2, PSMD3, PSPC1, PTCD1, PTPMT1, PTPN13, PURA, PYCR1, PYCR2, QPCTL, QRSL1, RAB10, RAB12, RAB13, RAB14, RAB1A, RAB1B, RAB21, RAB35, RAB3B, RAB5A, RAB5B, RAB5C, RAB5IF, RACGAP1, RACK1, RAD50, RAE1, RAI14, RANBP2, RARS1, RARS2, RBM10, RBM14, RBM3, RBM39, RBM4, RBX1, RCC2, RCN1, RCN2, RDH13, REEP4, REEP5, RER1, RFC1, RFC3, RFC4, RHBDD2, RHOA, RIOK1, RNF185, RP9, RPA1, RPA2, RPL10, RPL10A, RPL11, RPL12, RPL13, RPL13A, RPL14, RPL15, RPL17, RPL18, RPL18A, RPL21, RPL22, RPL22L1, RPL23, RPL23A, RPL24, RPL26, RPL27, RPL27A, RPL28, RPL29, RPL3, RPL30, RPL31, RPL32, RPL34, RPL35, RPL35A, RPL36, RPL36A, RPL37A, RPL38, RPL4, RPL5, RPL6, RPL7, RPL7A, RPL8, RPL9, RPLP0, RPN1, RPN2, RPP25L, RPS10, RPS11, RPS12, RPS13, RPS14, RPS15, RPS15A, RPS16, RPS17, RPS18, RPS19, RPS2, RPS20, RPS23, RPS25, RPS26, RPS27, RPS28, RPS3, RPS3A, RPS4X, RPS6, RPS7, RPS8, RPS9, RRAGC, RRAS2, RRBP1, RRP1B, RSAD1, RSPRY1, RTN3, RTRAF, RUSF1, RUVBL1, RUVBL2, SACM1L, SAMM50, SAP18, SARS2, SCARF2, SCD, SCFD1, SCO1, SCO2, SCRIB, SDF2L1, SDF4, SDHA, SDHB, SEC11A, SEC16A, SEC22B, SEC23B, SEC61A1, SEC61B, SEC62, SEC63, SELENOK, SERBP1, SFPQ, SFXN1, SFXN2, SGPL1, SKP1, SLC16A1, SLC1A5, SLC25A1, SLC25A10, SLC25A11, SLC25A12, SLC25A19, SLC25A21, SLC25A22, SLC25A25, SLC25A3, SLC25A30, SLC25A4, SLC25A5, SLC27A4, SLC30A9, SLC35B2, SLC35E1, SLC35F6, SLC39A11, SLC7A11, SLC7A5, SLIRP, SLIT2, SMAD2, SMARCC1, SMARCE1, SMC1A, SMC2, SMC3, SMC6, SMCHD1, SMIM8, SND1, SNRPA, SNU13, SNX27, SPCS2, SPECC1L, SPNS1, SPTAN1, SPTBN1, SPTBN2, SPTLC1, SPTLC2, SREK1IP1, SRP14, SRP9, SRPRA, SRPRB, SRSF1, SRSF2, SRSF3, SRSF6, SRSF7, SRSF9, SSBP1, SSNA1, SSR1, SSR3, SSR4, STAU1, STEEP1, STOML2, STRBP, STT3A, STX5, SUB1, SYNCRIP, SYNJ2BP, TAF15, TAOK1, TAOK2, TARDBP, TARS2, TBL2, TCOF1, TCP1, TDRKH, TECR, TFAM, TFB1M, TFRC, THEM6, TIMM10, TIMM13, TIMM17A, TIMM17B, TIMM21, TIMM23B, TIMM29, TIMM44, TIMM50, TIMM8B, TIMM9, TIMMDC1, TJP1, TJP2, TLCD3A, TMED1, TMED2, TMEM11, TMEM160, TMEM177, TMEM33, TMEM38B, TMEM43, TMEM97, TMOD3, TMX3, TNPO1, TOMM20, TOMM40, TOMM7, TOP1, TP53, TPI1, TPM3, TPT1, TRA2B, TRAM1, TRAP1, TRIM28, TRMT10C, TRMT2A, TRMT61B, TTC7B, TUBA1B, TUBB4B, TUFM, TWNK, TXNL4A, TXNRD1, UBA52, UBAC2, UFL1, UGGT1, UPF1, UQCC1, UQCC3, UQCC6, UQCR10, UQCRC1, UQCRC2, UQCRH, UQCRQ, USP10, VAPA, VAPB, VCP, VDAC1, VDAC2, VDAC3, VIM, VPS35, VTI1B, WDR1, WDR43, WDR6, WFS1, XPR1, XRCC1, XRCC5, XRCC6, XRN2, YARS2, YBX1, YBX3, YES1, YME1L1, YTHDC2, YTHDF2, YWHAB, YWHAE, YWHAG, YWHAH, YWHAZ, YY1, ZC3HAV1, ZCCHC3, ZFR, ZKSCAN8, ZMPSTE24, ZNF207, ZNF598

Column: 41467_2020_14999_MOESM5_ESM.xlsx-List_of_Protein_IDs-Expt3
Caption: To investigate this possibility, we constructed the BR interactome in HEK29**3**  Supplementary Data 3
Genes (33): ABCB8, AGK, AK2, ALDOA, ATP2A2, CISD2, CKMT1A, CKMT1B, CLPB, CS, CSTB, CTNNB1, DSTN, EEF1A2, GHITM, GNB1, GOT2, KIAA1755, MTCH2, NME2, PMPCA, RPL36, RPN1, SCP2, SDHA, SDHC, SLC25A1, SLC25A13, TIMM23B, UQCC6, UQCRC1, VDAC2, VDAC3

Column: 41467_2020_14999_MOESM5_ESM.xlsx-List_of_Protein_IDs-Expt4
Caption: To investigate this possibility, we constructed the BR interactome in HEK29**3**  Supplementary Data 3
Genes (1042): ABCB7, ABCB8, ABCC1, ABCC10, ABCC4, ABCD3, ABCE1, ABHD12, ABHD3, ACAD9, ACAT1, ACOT9, ACSL3, ACTB, ADAM10, ADGRL2, AFG3L2, AGK, AGPAT3, AGPAT5, AGPS, AIFM1, AK2, AKAP1, AKAP12, ALDH18A1, ALDH2, ALDH3A2, ALG11, ALG14, ALG2, ALG5, ALG6, AMFR, ANXA2, AP2A1, AP2A2, AP2B1, APOOL, ARF3, ARFIP2, ARL6IP1, ARL6IP4, ARL8B, ARMC10, ARMC6, ARMCX3, ART4, ASCC1, ASPH, ATAD1, ATAD3A, ATAD3B, ATL2, ATL3, ATP13A1, ATP1A1, ATP1B1, ATP1B3, ATP2A2, ATP2B1, ATP2B4, ATP2C1, ATP5F1A, ATP5F1B, ATP5F1C, ATP5F1D, ATP5F1E, ATP5IF1, ATP5MC2, ATP5ME, ATP5MF, ATP5MG, ATP5MJ, ATP5MK, ATP5PB, ATP5PD, ATP5PF, ATP5PO, ATP6V0A2, ATP6V0D1, ATP6V1A, ATP6V1F, ATP6V1H, ATXN10, AUP1, B4GAT1, BAK1, BET1L, BOD1, BRI3BP, BSG, BZW1, BZW2, C19orf25, C1QBP, C6orf47, CAB39, CACYBP, CALR, CALU, CAND1, CANX, CAPRIN1, CAPZA1, CARD19, CASK, CAV1, CCDC167, CCDC47, CCT2, CCT3, CCT4, CCT5, CCT7, CCT8, CD151, CD58, CD63, CD9, CD99, CDC42, CDC50A, CDIPT, CDK1, CDK5RAP3, CDKAL1, CDS2, CEBPZOS, CELSR2, CEP43, CERS1, CERS2, CERS6, CFL1, CHCHD3, CHCHD4, CHCHD6, CHP1, CIRBP, CISD1, CISD2, CKAP4, CKMT1A, CKMT1B, CLCC1, CLGN, CLPB, CLPP, CLPTM1, CLPTM1L, CLTB, CLTC, CMTM6, CNBP, CNNM3, CNNM4, CNOT1, CNOT3, CNOT9, CNP, COA1, COA3, COA6, COA7, COMT, COMTD1, COPB1, COPB2, COPG1, COQ8B, CORO7, COX11, COX14, COX15, COX16, COX17, COX4I1, COX5B, COX6B1, COX6C, COX7A2L, COX7C, COX8A, COXFA4, CPNE3, CPT1A, CRKL, CRYGN, CSDE1, CSE1L, CSNK1G3, CSNK2B, CTNNA1, CTNNAL1, CTNNB1, CTNND1, CYB5B, CYBC1, CYC1, DAGLB, DAP3, DARS1, DARS2, DCAF1, DCTPP1, DDB1, DDOST, DDX21, DDX3X, DERL1, DHCR7, DLAT, DLD, DLST, DMAC2, DNAAF5, DNAJA1, DNAJA2, DNAJA3, DNAJB11, DNAJB12, DNAJC1, DNAJC11, DNAJC19, DNAJC7, DPAGT1, DPM1, DRG1, DSC1, DSG1, DSG2, DSP, DYNC1I2, DYNC1LI1, DYNLL1, EARS2, ECHS1, ECPAS, EDC4, EEF1A1, EEF1B2, EEF1E1, EEF1G, EEF2, EFHD2, EFTUD2, EIF2S1, EIF2S3, EIF3F, EIF4A2, EIF4E, EIF4G1, EIF5A, ELOB, ELOVL5, EMB, EMC1, EMD, ENDOD1, ENO1, ENPP1, EPB41, EPB41L2, EPB41L3, EPRS1, ERAL1, ERG28, ERGIC3, ERH, ERI3, ERLIN1, ERLIN2, ERMP1, ESYT2, ETFA, EXOSC1, EXOSC5, EXOSC6, FAM177A1, FAM234A, FAM241A, FAM241B, FAM81B, FANCD2, FANCI, FAR1, FASTKD2, FASTKD4, FASTKD5, FBXL20, FDFT1, FECH, FKBP8, FLOT2, FLVCR1, FSTL1, G3BP1, G3BP2, GAA, GAP43, GATC, GBA1, GCDH, GCN1, GEMIN2, GEMIN8, GET1, GHITM, GK, GLG1, GLMN, GLUD1, GMEB1, GNAI2, GNAI3, GNAS, GNB1, GNB4, GNG12, GNG5, GNPAT, GOLGA1, GOLGA2, GOLGB1, GOSR1, GPD1L, GPD2, GPRIN1, GPX8, GRB2, GRPEL1, GRSF1, GSTK1, GTF2I, H1-2, H2AJ, HACD3, HACL2, HADHA, HADHB, HAX1, HCCS, HDHD5, HEATR3, HINT3, HLA-A, HLA-B, HLA-C, HM13, HMOX2, HNRNPA1, HNRNPA2B1, HNRNPA3, HNRNPAB, HNRNPC, HNRNPD, HNRNPDL, HNRNPH1, HNRNPM, HNRNPU, HPCAL1, HS2ST1, HSD17B10, HSD17B11, HSD17B12, HSDL1, HSDL2, HSP90AA1, HSP90AB1, HSP90B1, HSPA1A, HSPA5, HSPA8, HSPA9, HSPD1, HSPE1, HSPH1, HTATIP2, IARS1, IDH3A, IDH3B, IGF2BP3, IGF2R, IKBIP, ILF3, IMMT, IPO5, IPO7, IRS4, JAM3, JTB, JUP, KARS1, KDELR1, KHSRP, KIAA2013, KLHL2, KPNA2, KPNB1, KRT1, KRT10, KRT14, KRT2, KRT5, KRT6B, KRT78, KRT9, KTN1, L2HGDH, LACTB, LAMC1, LANCL1, LAPTM4A, LARP4, LBR, LETM1, LIN7C, LMNB1, LNPEP, LONP1, LPCAT1, LPCAT2, LRRC1, LRRC59, LYAR, LYN, M6PR, MAIP1, MALRD1, MAP2K2, MAP4, MAVS, MBLAC2, MBOAT2, MBOAT7, MCAT, MCU, MCUB, ME2, MERTK, MFF, MFN1, MFN2, MGARP, MGRN1, MGST2, MGST3, MICOS13, MIGA1, MIMS2, MLEC, MMAB, MOGS, MPP2, MPZL1, MRPL11, MRPL12, MRPL13, MRPL17, MRPL19, MRPL21, MRPL24, MRPL27, MRPL3, MRPL32, MRPL37, MRPL39, MRPL42, MRPL43, MRPL45, MRPL46, MRPL47, MRPL49, MRPL50, MRPL53, MRPL58, MRPS11, MRPS15, MRPS16, MRPS17, MRPS18B, MRPS2, MRPS22, MRPS23, MRPS26, MRPS27, MRPS28, MRPS30, MRPS31, MRPS35, MRPS5, MRPS6, MRPS7, MRPS9, MRS2, MT-ATP8, MT-CO2, MTCH1, MTCH2, MTDH, MTERF3, MTFP1, MTFR1, MTFR2, MTHFD1, MTHFD1L, MTIF2, MTX1, MTX2, MTX3, MYBBP1A, MYL6, NAP1L4, NASP, NCAPG, NCBP2AS2, NCEH1, NCLN, NCSTN, NDC1, NDUFA10, NDUFA12, NDUFA5, NDUFA8, NDUFAB1, NDUFAF1, NDUFAF3, NDUFAF4, NDUFB1, NDUFB10, NDUFB11, NDUFB3, NDUFB4, NDUFB6, NDUFB7, NDUFB8, NDUFS1, NDUFS2, NDUFS3, NDUFS4, NDUFS5, NDUFS7, NDUFS8, NDUFV1, NDUFV3, NECTIN2, NEFM, NIPAL1, NIPSNAP2, NLRP8, NLRX1, NME2, NME3, NME4, NNT, NOMO2, NOTCH2, NPC1, NPEPPS, NPM1, NPTN, NSF, NT5C3A, NT5DC2, NUCLEOLIN, NUDC, NUP205, NUP210, NUP62, NUP93, OAT, OCIAD1, ODR4, OMA1, OPA3, OS9, OSBPL8, OXA1L, P4HB, PABPC1, PABPC4, PANX1, PARL, PARP1, PBXIP1, PCNA, PDHA1, PDHB, PDIA3, PDIA6, PEX14, PEX19, PEX3, PGAM5, PGRMC1, PGRMC2, PHB1, PHB2, PHGDH, PIGK, PIGS, PITPNB, PLS3, PLSCR1, PLXNB2, PNKD, PODXL2, POLR1E, POMT1, PPIL1, PPM1G, PPP1CA, PPP2R1A, PPP3R1, PPTC7, PRAF2, PRDX1, PRDX3, PREB, PRKAR2A, PRKDC, PRMT1, PSEN1, PSMC2, PSMC3, PSMC5, PSMD1, PSMD11, PSMD14, PSMD2, PSMD4, PTCD3, PTDSS2, PTGES3, PTGFRN, PTK7, PTPN1, PTPRJ, PTTG1IP, PUM1, PVR, PWP1, PYCR2, QKI, QSOX2, RAB10, RAB13, RAB14, RAB1A, RAB1B, RAB21, RAB27A, RAB29, RAB2A, RAB34, RAB35, RAB3D, RAB5A, RAB5B, RAB5C, RAB6A, RAB9A, RAC1, RANBP6, RANGAP1, RAP1B, RAP2C, RARS1, RBBP7, RCC2, RCN1, RCN2, RDH11, RDH13, RDH14, REEP5, REEP6, RER1, RETREG3, RETSAT, RFC4, RFT1, RGS9, RHBDD2, RHOA, RHOB, RHOG, RHOT1, RMDN3, RNF185, RNF5, ROMO1, RP2, RPL10, RPL10A, RPL11, RPL12, RPL13, RPL13A, RPL14, RPL15, RPL17, RPL18, RPL18A, RPL19, RPL21, RPL22, RPL23, RPL23A, RPL26, RPL27, RPL27A, RPL28, RPL29, RPL3, RPL30, RPL31, RPL32, RPL34, RPL35A, RPL36, RPL36A, RPL37, RPL38, RPL4, RPL5, RPL6, RPL7, RPL7A, RPL8, RPL9, RPLP0, RPLP2, RPN1, RPN2, RPS10, RPS11, RPS12, RPS13, RPS14, RPS15, RPS15A, RPS16, RPS17, RPS18, RPS19, RPS2, RPS20, RPS21, RPS23, RPS24, RPS25, RPS26, RPS27, RPS28, RPS3, RPS3A, RPS4X, RPS5, RPS6, RPS7, RPS8, RPS9, RPSA, RPUSD4, RRAS, RRBP1, RSL1D1, RSPRY1, RTN3, RTN4, RTRAF, RUVBL1, RUVBL2, S100A10, SACM1L, SAMM50, SARM1, SCAMP2, SCAMP4, SCARB1, SCARB2, SCARF2, SCCPDH, SCFD1, SCO1, SCO2, SCRIB, SDC2, SDF2L1, SDF4, SDHA, SDHAF3, SDHB, SDHC, SEC22B, SEC61A1, SEC61B, SEC62, SEC63, SEL1L, SELENOK, SERBP1, SERINC1, SERINC3, SERPINH1, SF3B3, SFXN1, SFXN4, SKP1, SLC15A4, SLC16A1, SLC16A10, SLC1A5, SLC20A1, SLC20A2, SLC25A1, SLC25A10, SLC25A11, SLC25A12, SLC25A13, SLC25A14, SLC25A19, SLC25A22, SLC25A24, SLC25A25, SLC25A3, SLC25A4, SLC25A5, SLC25A6, SLC27A4, SLC29A1, SLC2A1, SLC30A9, SLC33A1, SLC35B2, SLC35E1, SLC35F6, SLC38A1, SLC38A10, SLC38A2, SLC39A1, SLC39A10, SLC39A11, SLC39A14, SLC39A6, SLC39A7, SLC39A8, SLC3A2, SLC43A2, SLC44A2, SLC52A2, SLC60A2, SLC6A15, SLC7A1, SLC7A11, SLC7A5, SMC2, SMC3, SMC4, SNAP23, SND1, SOAT1, SPC24, SPCS2, SPCS3, SPG7, SPNS1, SPTAN1, SPTLC1, SRP14, SRP9, SRPRA, SRPRB, SRSF1, SRSF3, SRSF4, SRSF7, SSB, SSBP1, SSR1, SSR4, SSRP1, STARD3NL, STIM1, STK11IP, STOM, STOML2, STRAP, STT3A, STT3B, STUB1, STX12, STX18, STX5, STX7, STX8, SUB1, SUCLG2, SURF4, SVIP, SYNCRIP, SYNGR2, TAF13, TAF15, TARDBP, TARS2, TBC1D8B, TCP1, TDRKH, TECR, TEX51, TFAM, TFRC, THEM6, TIMM10, TIMM10B, TIMM13, TIMM17B, TIMM22, TIMM23B, TIMM29, TIMM44, TIMM50, TIMM8B, TIMM9, TIMMDC1, TM2D1, TM2D3, TM7SF3, TM9SF2, TM9SF3, TM9SF4, TMCO1, TMED1, TMED10, TMED2, TMED9, TMEM11, TMEM126A, TMEM126B, TMEM160, TMEM161A, TMEM164, TMEM175, TMEM245, TMEM258, TMEM33, TMEM38B, TMEM43, TMEM50A, TMEM63B, TMEM70, TMEM97, TMF1, TMPO, TMTC3, TMUB1, TMX1, TMX3, TNFRSF10B, TNPO1, TNPO3, TOMM22, TOMM40, TOMM70, TOP1, TOR1AIP2, TPP1, TPPP, TRA2B, TRABD, TRAM1, TRAP1, TRMT10C, TSG101, TSPAN3, TSPAN6, TSPO, TTC19, TTYH3, TUBA1B, TUBA1C, TUBB, TUBB4B, TUFM, TUSC2, TXN, UBA52, UBAC2, UBE2G2, UBIAD1, UFL1, UGGT1, UQCC3, UQCC4, UQCC5, UQCC6, UQCR10, UQCRB, UQCRC1, UQCRC2, UQCRH, UQCRQ, USP20, USP22, USP33, VAPA, VAPB, VAT1, VCP, VDAC1, VDAC2, VDAC3, VIM, VKORC1, VKORC1L1, VPS28, WDR6, WFS1, XPO1, XPO5, XPR1, XRCC5, XRCC6, XXYLT1, YBX1, YBX3, YES1, YIPF3, YIPF6, YME1L1, YWHAE, YWHAG, YWHAH, YWHAQ, ZBED5, ZDHHC6, ZMPSTE24, ZNF207, ZW10

Column: 41467_2020_14999_MOESM3_ESM.xlsx-List_of_screened_sORFs-gene_id
Caption: that the mitochondria proteome, particularly at the inner mitochondrial membrane (IMM) (cataloged in Mitocarta 2.0**1**)  Supplementary Data 1
Genes (135): ACLY, ACOT13, ANAPC11, ANAPC16, ANP32E, ANXA6, AP2S1, ATF5, ATP5F1A, ATP5MC2, ATP5ME, ATP6V1D, BAG6, BLTP2, C18orf32, C9orf78, CD46, CDV3, CENPW, CERCAM, CERS5, CNBP, CNIH1, COPB2, COPZ1, COX11, COX5A, COX6C, COX7B, COXFA4, CRLS1, CUTA, DBI, DCPH1, DEK, DESI1, DHCR24, DHRS7, DIABLO, EIF3K, ELP6, ERG28, ETFRF1, FAM162A, FAU, FSCN1, FUBP1, GANAB, GPALPP1, HIGD2A, HILPDA, HINT1, HSPA5, IER5, ISCU, JTB, JUN, KIF1C, KITLG, LMAN1, LNPK, LOC128706666, LTAP1, MAL, MAPKAPK3, MARCKS, MBOAT7, MDH1, MIURF, MRPL2, MRPL21, MRPL24, MRPL48, MRPL51, MRPS7, MTA2, MTIF3, MTLN, NBDY, NDUFAB1, NDUFB11, NDUFB3, OSBPL8, PAK1IP1, PCNA, PHB2, PIGBOS1, PLRG1, POLR2H, PPP5C, PRDX1, PRPF19, PSEN1, PSME3, PUS7, RAB1A, RAB6A, RBM23, RHOB, RNASEH2C, RWDD1, SCAND1, SFPQ, SGTA, SLC35A4, SLC38A2, SMIM10, SMIM12, SMIM15, SMIM26, SNRNP25, STARD7, STAT6, SURF1, TAF7, TARS2, TMED5, TMED7-TICAM2, TMEM138, TMEM14C, TMEM18, TMEM203, TMEM205, TMEM222, TMEM9B, TMPO, TRIM27, TXN2, UBQLN1, UQCC4, UQCC6, UQCR10, USP22, VCP, ZDHHC4

Column: 41467_2020_Article_14999.nxml--Gene_ID
Caption: that the mitochondria proteome, particularly at the inner mitochondrial membrane (IMM) (cataloged in Mitocarta 2.0**1**)  List of verified mito-SEPsENSG00000204954ENSG00000225973ENSG00000196741ENSG00000223414ENSG00000163866ENSG00000232388ENSG00000174109ENSG00000110107ENSG00000135018ENSG00000172922ENSG00000203760ENSG00000143314ENSG00000186501ENSG00000178982ENSG00000007202ENSG00000176087ENSG00000175701ENSG00000285025
Genes (16): BLTP2, CENPW, EIF3K, MIURF, MRPL24, MTLN, PIGBOS1, PRPF19, RNASEH2C, SLC35A4, SMIM12, SMIM26, TMEM222, UBQLN1, UQCC4, UQCC6

Column: 41467_2020_14999_MOESM6_ESM.xlsx-Assemby_Factors-Unnamed_0
Caption: BR transcript expression correlates most strongly with those encoding CIII assembly factors (Supplementary Data **4**)  Supplementary Data 4
Genes (17): ACAD9, ATPAF1, ATPAF2, COA1, ECSIT, FOXRED1, NDUFAF1, NDUFAF2, NDUFAF3, NDUFAF4, NDUFAF5, NDUFAF6, NDUFAF7, NDUFAF8, NUBPL, TIMMDC1, TMEM126B

Column: 41467_2020_14999_MOESM6_ESM.xlsx-Assemby_Factors-Unnamed_18
Caption: BR transcript expression correlates most strongly with those encoding CIII assembly factors (Supplementary Data **4**)  Supplementary Data 4
Genes (17): COA3, COA4, COA5, COA6, COA7, COX10, COX11, COX14, COX15, COX16, COX17, COX18, COX19, COX20, SCO1, SCO2, SURF1

Column: 41467_2020_14999_MOESM6_ESM.xlsx-Core_Subunits-ComplexI
Caption: BR transcript expression correlates most strongly with those encoding CIII assembly factors (Supplementary Data **4**)  Supplementary Data 4
Genes (7): NDUFS1, NDUFS2, NDUFS3, NDUFS7, NDUFS8, NDUFV1, NDUFV2

Column: 41467_2020_14999_MOESM6_ESM.xlsx-Core_Subunits-ComplexIII
Caption: BR transcript expression correlates most strongly with those encoding CIII assembly factors (Supplementary Data **4**)  Supplementary Data 4
Genes (9): CYC1, UQCR10, UQCR11, UQCRB, UQCRC1, UQCRC2, UQCRFS1, UQCRH, UQCRQ

Column: 41467_2020_14999_MOESM6_ESM.xlsx-Core_Subunits-ComplexIV
Caption: BR transcript expression correlates most strongly with those encoding CIII assembly factors (Supplementary Data **4**)  Supplementary Data 4
Genes (6): COX5A, COX5B, COX6C, COX7B, COX7C, COX8A

Column: 41467_2020_14999_MOESM6_ESM.xlsx-Core_Subunits-ComplexV
Caption: BR transcript expression correlates most strongly with those encoding CIII assembly factors (Supplementary Data **4**)  Supplementary Data 4
Genes (17): ATP5F1A, ATP5F1B, ATP5F1C, ATP5F1D, ATP5F1E, ATP5MC1, ATP5MC2, ATP5MC3, ATP5ME, ATP5MF, ATP5MG, ATP5MJ, ATP5MK, ATP5PB, ATP5PD, ATP5PF, ATP5PO
